Paper: PMC10352990
Gene lists read by software from the paper's tables and supplementary files (Rummagene). Names were converted to human gene symbols, whatever the organism studied; row order is not kept.

Column: v1.xml-Table_1-Mode_of_Inheritance
Genes (9): DTNA, MIB1, MYH7, MYBPC3, TNNT2, TPM1, LDB3, PRDM16, ACTC1
